Gene lists read by software from the paper's tables and supplementary files (Rummagene). Names were converted to human gene symbols, whatever the organism studied; row order is not kept.

Genes (146): PLA2R1 AGFG1 ATP6V0D1 IQGAP2 MSX2 YTHDF3 LSM4 NEU1 VASP PNPLA1 DSC1 ABHD2 CLINT1 EIF2B2 EZR RAB20 CLSPN THSD4 RBPMS PCBP1 HERPUD1 DLST PLAC1 EPHA2 AMN1 METAP1 TMOD3 LZTS1 BBOX1 EIF2AK3 CDKN1A TP53RK CRABP1 TMEM229A LYPD6B IREB2 RCN2 GADD45A PHLDA3 DNPEP EFHD2 TNFAIP8 SCFD2 SLC25A13 SCNN1B SEC11C TTC7B NMRK1 ENGASE KLHL38 DTWD2 SOD1 RASGRP1 ST7 PDHB SLC6A6 BAK1 DNM2 TMEM41B VCPKMT SYNPO2L ATP6V1B2 PCSK6 PITPNM2 UTP6 SPRYD4 NT5DC3 EEPD1 RAB11FIP4 SP7 RPN1 PJA1 PNKD TPX2 TIMP4 TIAM2 RAB4A EPB41L4B ACTB UGCG TNFRSF19 MOSPD1 UNC93A LHFPL2 CCT8 TCIM SUCO PTPN3 SLC25A38 BFSP1 SLC3A2 LYPD6 MID1IP1 TMEM123 YWHAZ ARAF MEMO1 MYOZ1 ZFHX3 NAPG YPEL2 ERG28 STT3B RBM19 TP63 REEP5 NANP AP1M2 ETFBKMT HMGCS1 EED ID2 CLDN1 NIBAN2 MBNL3 NEBL MED7 DHRS3 TMED10 LURAP1L ANPEP SLC35F6 SOCS1 PAQR8 SETD7 STARD10 CRACD LAMC2 ABCA4 BRF2 GPR183 SMPD1 PRMT2IP SCARB2 SLC38A2 NUDT7 CLTA ITPK1 LITAF MSH6 KDSR SEPTIN11 INPP5A EML4 SLC25A33 SLC44A1
Column: Table_5.XLS-H3K27ac_decreased_Region-Unnamed_5
Caption: them (2,486, 93.5%) had neither the H3K4me3- nor H3K27ac- decreased region (Figure 6 and **Supplementary Table 5**)  Click here for additional data file

Genes (91): PKN1 PITX2 GADD45B LAPTM5 ACAP3 CCDC8 MIDEAS GATAD2B ADCY9 PPP1R12B ST3GAL4 TRAPPC6B ZSWIM9 FES SLC43A3 MAF ST6GALNAC6 CIZ1 TBX3 LDB2 TGFB3 TMEM107 KLF11 ZNF644 RAI1 TNFRSF1A OTUD7A PCDH18 PLEC BGN PRKG1 GASK1B CAND2 ECE1 ZNF438 RHOBTB2 CTTNBP2NL SPEN TCF4 GNAQ EHD2 RUNX2 WASF2 CIC ZNF395 EMP1 MXRA8 NFKBIZ MEF2D SORBS2 FGFR3 COX4I2 ACSL5 FAM13C TPM2 CD93 TMEM40 RARA ARHGEF10L ZNF516 ID1 TCF21 LPIN1 APOLD1 GTF2IRD1 ACKR3 SLC40A1 IRF1 IFIT1 ADRB1 RAMP2 MT1A ZBTB38 CCDC146 ARHGAP45 CCDC9 TMEM204 CD34 ISLR PCOLCE2 FBXL5 MCAM ABCC9 ZNF608 IRF2BP2 RIN2 EMID1 CREB3L1 TBC1D10C CIITA PID1
Column: Table_5.XLS-Both_increased_Region-Unnamed_5
Caption: them (2,486, 93.5%) had neither the H3K4me3- nor H3K27ac- decreased region (Figure 6 and **Supplementary Table 5**)  Click here for additional data file

Genes (1608): TULP3 GLIS2 CD83 PXDC1 PPFIBP1 PLK2 PGF ZNF652 STRIP1 CDKL1 BRD10 PTGS2 SPATA6L PALM2AKAP2 BRD1 SCARF2 BEAN1 ANKRD44 GANC KIF13A DOCK10 KLHDC1 HTR7 SOBP PTPRB HPS4 UBTF KLF15 DENND3 KIAA1217 PLAC8 TM4SF18 PTPN21 SIDT2 APOBEC3B SLC35A1 CC2D2A BSN FAXC SEMA4C AJUBA HSPB8 SIN3B ZFP36L2 TRIM38 ALPK3 DVL3 TRIO PIK3AP1 GLUD1 USP36 FGF9 FBLN7 ITGA9 LXN FAM124B IL17RD CD320 CTIF DSEL SLC22A3 MEF2A NFYB NT5C2 RAP2C ERAP2 FRMPD4 STAC2 SH2B2 RARRES1 ATOH8 DDAH1 RBMS1 PLXNA2 MFAP3L CHST11 SYK FILIP1 RNF39 RAPGEF2 LAT2 TTC39C ABHD6 RIPK3 ARMCX2 IRAK1 VASH1 SLC31A2 SARM1 TBC1D2B IRS1 RETREG1 EGR2 ATG9B USP12 C20orf96 WNT7A JAM3 CCL14 PHACTR1 MAP4K3 PRDM4 PHC3 HACD4 RASGRP3 NCOA7 DAPK1 MSL2 SLC9A5 PML FRRS1L VEZF1 KRT7 FAM53B SPINDOC RASSF2 BRAF JAM2 SHFL JAK1 PHF21A ZHX3 EEFSEC DUSP6 RND3 POU2AF3 FOLR2 SNTB2 FMNL1 AEBP1 SLC4A4 CCDC80 ZNF239 MANBA FHIP1B EVL DNM3 TXLNG MAP6D1 IRF8 CADM1 CBX7 CCRL2 AMPD2 ARL2BP BMP4 CHAC1 GMFG CROCC2 THSD7A IFFO1 OTUD1 TNFRSF11A RAB23 ADAMTSL4 WIPI2 C1QA MEDAG PPP1R9B FOXP1 PNKP DMD CRK SBF1 MAP2 HBEGF MB21D2 ZNF558 THEMIS2 TM7SF2 FZD9 CHST12 FZD1 SORBS3 CYLD PIK3IP1 AKT3 CEP68 SCX DNAJC27 TMEM100 SIRAL2 ZBTB40 AK5 OGA GRK2 SOCS5 TOP3B MBNL1 LIPG PADI2 RERE EDN1 TBC1D1 BCL6B PIK3CA ROBO3 RNF216 TRERF1 RBL2 THRA ITGB8 PRKAR2B APLN TRIM44 ERG MAPK8IP2 CD163 FMC1-LUC7L2 RXRB TCF7 PLD2 NFATC1 NUB1 EPB41L2 ATP2B4 HECW2 CHD5 SLC12A5 OGFRL1 S1PR1 NHERF2 NXPE3 MAMDC2 CAPN2 NAGS ARHGAP23 TGFB1 CPED1 URGCP PIP5K1C ZNF283 PLSCR4 HNRNPH3 PFKP CERS4 NOTUM DUSP4 DNAH17 MAX RFX2 PFKFB3 SGK1 DENND2B NINJ1 SPATA6 TSGA10 IGF2R OLFM1 SH3BGRL FOS MAGI3 JAG1 TBC1D13 PBX3 PDE4B ZMIZ1 ZBTB25 PAG1 ZNF132 CYP27A1 SP4 DHRS7 ID3 PREX2 LFNG FAM110A CARNS1 ADGRB2 ADORA2A SLK KDM7A IGF1 RGCC ARRDC3 FAM135A INSR CCDC85C GABARAPL1 NCALD TRIM47 RCBTB2 PLVAP ETV6 FBXL3 SEMA3B AMOTL2 CARD10 SCN9A KANK3 GPSM3 TRAF5 SOX13 PHLDB1 EHD3 RRP1B SMAD3 PHC2 IFT57 GLI3 ZFYVE1 ZBTB47 RNF41 ETV1 COBLL1 PDE5A PDGFD LHFPL3 FLI1 CYP4V2 HERC6 GRIK4 RNF125 MAP3K20 FAM13B NICOL1 TMBIM1 EDNRB HAO2 CREBBP FNDC3B MORC3 ADGRA3 POLM SNRK MFGE8 MYO7A MAP3K1 CLEC2B HS1BP3 ARHGAP28 RBMS2 CCDC170 SLC16A5 PARP12 HECTD2 CALD1 SCARA3 TRPV2 SFSWAP GPR137B EHBP1L1 MPND ID4 TCP11L2 NRROS ZSWIM5 TRIP10 HCLS1 ABR ENTREP3 BACH2 ACACB EBF1 ALDH16A1 PTPRM MAPK12 MCUB ADAM17 RNF19A SASH1 PLEKHA2 IQCE TP53INP1 ELK4 PAIP2 STX10 CASKIN2 SH3BP1 UCP2 MAGIX TPPP CLIC5 DACT1 PKD2 CARD6 SLC6A9 MYCBP2 BARX1 KLF4 FBXO7 PPP1R16B DTNB MBOAT1 SYDE1 ATP2A3 AUTS2 PHETA2 ANKRD50 ALS2CL CMYA5 CFAP20DC KCNJ8 TIMP3 MOB3C G0S2 CEP120 PUM2 PHIP IQSEC1 HDAC7 SEMA3G CASK RPIA SLC15A3 CLN6 ZBTB41 NR1D1 SPNS2 MEIS3 DNM1 DYNLT3 TEF EGR1 SLC15A4 GARIN5A MTSS2 MMD SEMA6A ZNF467 MTMR14 CMTR1 RFTN2 FBXO30 DACH1 JOSD2 E2F6 GFOD1 ZNF281 VEGFA DNAJC14 RPS6KC1 PRKD2 LEF1 TRHDE HOXA7 PLEKHG5 NEFL MSRB3 SYNJ1 LCP1 RGS2 NXPH3 PRX MPRIP NOD1 TFPI2 KAT6B RBM20 IFT43 CBX6 ADAMTS5 MEAK7 LTBP3 CD99 TFDP2 RNF149 ACE KAT2B ARAP3 NCF1 DEF8 PDK4 ELF2 PLAGL1 CYREN CYP2U1 SRPK2 SPRY2 STK4 RBM38 KIF3C NFATC2 HOXB6 LPAR6 CYRIA MBNL2 RNF182 PPP2R5A JAK2 AFAP1L1 BNIP3L ENG SH2B3 IRF2 SNX27 JMY WASF3 SPAG9 HOMER3 SAMD1 TAF3 PRKAR1B UBE2QL1 CD53 LEPROTL1 CCP110 TMPO AMOTL1 RASL12 CA5B RB1CC1 MSANTD2 STAT5B NPY1R TCEAL1 UNC5B MGAT5 TSC22D3 PROM1 PRSS35 NUPR1 TGFB2 SH3BP2 CD1D CBLB C11orf96 IL27RA COL27A1 PRXL2A PPM1K HOXA5 TSPO LRG1 SVIL ZNF853 ZBTB44 MECOM RNF213 CDC42EP2 WNK2 FAM43A CLCF1 WDR13 TCIRG1 PEAK1 PENK KLF12 DOK7 ZNHIT6 CNN3 FOXO4 RIC8B TMEM61 SRL DENND6A MCF2L2 PHF1 AFAP1 ZFYVE28 GFOD2 NAPRT ADD1 HYI SBF2 CAV2 DPYSL2 RNF144B DLL4 LHFPL6 FBF1 PRRC2B CTDSPL RRAS MAOA SNX9 DENND11 KMT2A PDPR RAB3IL1 ABCA3 FMNL3 ZNF436 CAPN5 KIAA0513 DOK1 RAB12 CCDC62 NAAA ZDHHC2 ZBP1 RAPGEF3 GNPTAB NELFA IL13RA1 MTHFD1L KRCC1 NNAT EGLN3 ROCK2 NR3C1 LY86 GPAT3 ENTPD5 FIGN FMR1 TRIM8 TRPC3 GLS ZNF713 CCHCR1 ATXN1 CHST2 WDR47 SMAD7 KCNQ4 ROR2 HIVEP1 LONRF3 AXIN1 MCF2L LYL1 TLR2 CLEC1A HES4 FAT4 ANTXR2 SMARCA2 RGS18 FTL SORBS1 RB1 DENND5B SPRY1 FRZB MRAP2 PRKD3 LRRC25 MPPE1 GATM PLEKHO1 PDE8B PCMTD2 ZCCHC14 ASB2 MANEAL RHOBTB1 GIPC3 GNG11 C5 PHLDB2 SEPTIN5 LRP11 SACS SIK3 PRKAG2 RHPN1 FGD5 MX2 C1QL4 CAVIN2 BCL2L11 EML3 HS3ST2 YPEL3 TLNRD1 OSMR CTSC SOD3 DENND4A RILPL1 MKRN1 PDLIM3 MYCT1 MVP MYO1C SH2D6 CTDSP2 NOL4L BHLHE41 SLC16A4 HOMER1 FOXJ1 FUS TGFBI HP1BP3 TUBA1B RASIP1 DENND2A LOXL3 CLU GALNT18 CLYBL CSTF2T SLC29A1 CCDC9B XYLT1 DUSP15 TP53I11 CLEC14A SLC26A2 ARRB2 TK2 IGFBP4 TOP1MT PDE2A TNFRSF21 FERMT2 ADAMTS10 NUDT16L1 OAZ2 CSF1 CCN1 VAMP5 NCKAP5L RGS10 ST8SIA5 TDRD7 TXNRD2 EIF5A2 WDR81 FYN PREX1 CPQ KLHL29 BAZ2B ACSS2 KCNJ5 AK1 APBB1 VSIG10 DAGLA KMT2E MYOF MALT1 MEOX2 STXBP6 TMEM106A SPOCK1 APBB1IP PACS1 FGFR4 MTMR2 PHF3 SH2B1 SMAD9 CSF2RB GCNT1 CYS1 SCAMP1 RAB31 NFIB CLEC3B IRS2 SSH2 SFMBT2 CFD IFI44L SLCO3A1 RANBP17 C7 ZNF174 TBKBP1 SGSH RFFL PDE4A IL10RA FBXL4 UBE3C ENPP2 CD82 ST8SIA2 IL11 GHR PDE9A LBH RHOJ ARMCX3 JAZF1 CDC42BPA HSD3B7 MIB2 TIE1 PRAM1 SLC37A1 ZNF205 AKIRIN2 NFIA DKK3 ARID5A LPCAT4 SESN1 SLC25A28 DCBLD2 COL14A1 TUB TMEM185A ARHGAP26 ADAMTSL2 SMOC1 PTGS1 TBCCD1 ARHGAP42 TBC1D9 CTSF LATS2 APLF SPRED1 IGF2BP2 BCL3 PLEKHH3 ATN1 SHOC2 IP6K1 MAP3K14 WDR91 PSMB8 TXNRD1 SELENBP1 PHLPP1 FOXO1 SUN1 STKLD1 PARP14 SLC24A2 CYBA PLCE1 CHST15 TUFT1 TNS2 ANKRD33B TRIM25 GPR137C TIMP2 CASZ1 NR3C2 FOXS1 NT5E NEK7 FRMD4A LPIN2 RASA3 CERK PCOLCE TEAD4 FERMT3 RNF2 ERAP1 ETV5 DPP10 BNIP2 ETS1 ORC4 KLF7 IRX6 PIK3CD IRX4 ZBTB7A DYSF ACCS ZNF385D LNPEP ISM1 NFRKB TRIM66 TFEB CX3CL1 FGD2 GRK3 CEP85L SLC24A4 ARID4A ELK3 RAP2A HERPUD2 TLR3 ITSN1 ITPRIPL1 LRATD2 DYRK1A RIPOR1 DIXDC1 ATP1B1 PHACTR2 STAB1 PAX2 CEMIP HMX2 F2R PDE10A ERC2 CAV1 PLCB4 DUSP2 ANKRD13A ADCY4 MRAS ZNF333 RAD21 ZNF213 SYNE3 PLXDC1 MED15 HIVEP2 GDAP1 PDGFB IMPA2 CYYR1 OAS2 MTCL2 EZH1 RCSD1 ZDHHC14 KIT NMUR1 RBM22 ST6GALNAC2 WNT5A FAM222B NOSTRIN VPS26C GNG2 CARD19 PHF19 ROBO4 CEBPD INPP5K CCM2L ADGRE5 BAIAP2 TAMALIN MICU3 CNOT6 ZBTB46 PSMB9 LRRC32 TINF2 SIRT1 KCNIP3 IFT46 USP25 STK39 ADCY7 FAM110D ZFP36L1 COLGALT1 CHD6 DZIP1L DOC2B NCF4 CAMSAP2 PRR5L DPP4 DUSP1 JDP2 CDK10 NRAP PKD1 TTBK2 MTSS1 MIDN STOM BMPR2 BCAT1 TSPAN4 GRIK3 TGFBR2 PRTG NFIC MYO9A HNMT TMEM150C CORO2B CFL2 CXXC4 SH3PXD2B NELL1 BAP1 ARHGEF10 KBTBD2 ADRB2 GNA15 CACNA1E DST FBLN1 CCNH BEND6 ACP2 PRPS2 CCDC149 CAVIN3 NPC2 YAF2 ARL6 HOXB5 CPNE5 ALDH9A1 FAM193B ASTN2 KDM5A ACOT8 KDM2B EHD4 TPCN2 A2M BEND7 SSPN RUSC2 SRGN SIMC1 ABCC5 MTHFR ALOX5AP SLC30A4 PLEKHH2 ADGRA2 ERBIN FMOD RSBN1 ARHGAP12 HEY2 SYT7 CCDC85A CNRIP1 ZEB1 CBFA2T3 GTPBP2 TMTC2 CEP126 NAV1 NOVA2 RHBDF1 SHANK3 ZNF469 DCLK2 MEAF6 ITM2A TLR1 HMCN1 TNIP2 RAB30 EPHA5 ITGA4 ST3GAL6 GAB3 NQO2 CALN1 PLBD2 B4GALT7 MYO3A EFCC1 DENND5A SPTBN1 HDAC9 SCARF1 SLIT2 WAS FNDC5 NUMB MATK ADGRL4 CAVIN1 MLF1 TNFRSF13C PRDM5 STING1 TICAM2 SGCG KLF5 TNFRSF11B ARHGAP18 BATF STON2 NUAK1 FAM171B BICD2 ACAP1 ETS2 ARVCF ATP10D ZNF423 MLLT1 PLAUR GBP2 ARMCX1 EMCN COQ8A AZIN2 WDR45 CFAP20 N4BP3 TLE5 THBS1 KAT6A TSPAN18 ADCY3 MXI1 ABCG1 PDK2 WNT3 TRIM5 EEF1A2 JCAD PEA15 MGAT3 AK7 PRKCB SLC66A2 SPSB1 ZNF710 FAM76B PGM2L1 UNK ACSL4 DSTYK AKNA GRK5 TNFSF12 DDR2 OSBPL5 PDLIM4 LMOD1 FOXK1 IL10 ESAM TSPYL2 MTARC2 SLC35E2B NECAP2 DNMBP FYCO1 STX2 CLIC2 PEAR1 NRDE2 TMEM52B SH2D3C GPR176 CFTR KLHDC4 LAYN NPR1 ARHGAP29 AIG1 CD14 ZNF532 SCMH1 FUZ RAB26 SLC35E3 SAMD5 KANK2 NADK2 ZC2HC1A SPHK1 RALGPS2 RASSF9 APP GDNF CTBP2 BMF SEPTIN1 VWA1 STARD8 STARD13 FCHSD2 P3H2 GCGR CALHM2 BDKRB2 ADAP2 ZC3HAV1 ARHGAP22 CD44 PELI3 NCOA1 TRIB2 NIBAN1 MFHAS1 FAP RASSF5 RNF152 SETX GATA5 MAP4K4 ARHGEF12 ZNF672 HERC1 MED13L KLF2 FOXJ3 ZNF579 QKI LAMA1 TMEM176B TPPP3 MAPRE2 PTPN18 IKZF1 REL SP110 IGFBP3 ITPRIP RNF44 KCNS3 RAB27A GABBR1 KLHL3 KDR DYNC2LI1 LCORL MAP3K3 GDF7 FZD7 BMPR1B CTSS HPSE N4BP1 RARRES2 TWSG1 EFEMP1 STRN4 EBF3 DAGLB IFI44 LIN7A MAFK PROS1 KLF6 ANTXR1 KLHL22 YBX3 ELN DAAM2 BST1 ITPR1 SGSM3 PARP3 FADS3 ARHGAP4 HOXB2 ACVRL1 MYO1F LMCD1 ZNF609 CRADD SLC7A4 NAGLU KITLG PRKCI CDKN1B HHEX GAS1 RGS4 GUCY1B1 MPDZ BTBD3 FBXW7 RAPGEF1 SPRY4 TAOK1 CDKN2A KHK MGAT4A IRAK2 NAV3 PIM2 ITGA2B KIAA0408 ZNF182 FNIP2 LANCL2 NECTIN3 KIF7 AXL RAMP3 SERP2 NIN ARHGAP25 STAT6 PPM1F CYBRD1 TRIM4 WDR76 LCP2 ZNF366 SAMD9 ZNF276 SMTN CHN1 CDS2 SKI VEGFC LRIG3 SEPTIN4 ARRB1 AS3MT ATP8B2 NLGN3 PCMTD1 LTBP2 SLC46A2 RBPJ RNF141 HOXB3 FAM111A NFIX JMJD1C GPR173 PGS1 OLFML2A C1QTNF7 FAM120C RASGEF1B NLRC5 FLT1 GIGYF1 PON1 FAM78A CCDC50 ALDH1A3 F2RL2 LIMS2 TBX15 KCNE3 EXOC2 RFLNB PTGDR2 PGM2 PDK3 ARSA MTFR1L C1orf74 DDX60 C2CD2L PELI2 LZTS2 ASXL1 ZNF484 ADAMTS9 MAP3K5 FOXC1 TIMP1 KANK4 PDGFA CACHD1 TDRD10 SIAH1 ST6GAL1 PDE7B CEP170 PDGFRB MITF SSBP2 LRRC4 TRPS1 DTX3L TBX1 GNA14 LTBP4 CRISPLD2 FAAP100 CRTC2 ARHGAP31 DUSP22 SERTAD4 LTBP1 SYNC ROPN1L GNA13 AP2A2 PRKAB2 ESYT3 HECA FLT3LG TYK2 MAPK11 FLOT2 TLR4 HERC2 ZER1 PTP4A3 BLTP3B RAI2 ZDHHC7 RUNX1T1 MIIP EMP2 AKAP7 SPTB GSE1 ZCWPW1 SMURF1 GTF3A CPNE2 TSC22D1 SYNPO2 MYO1G RASSF4 HDGFL3 PLXNC1 PAMR1 ABI2 AIDA DNAJB4 CDH5 DENND4B SLC4A9 EXT1 IL1R1 GPR146 FCHSD1 HR TM6SF1 SLC16A9 ZDHHC8 RGL1 MAP7D1 RBMS3 TRIM26 TUSC1 CTHRC1 PTPDC1 FZD3 EFR3B PER2 SMAD5 RNF217 FAM149A DTNBP1 F3 SDC2 ANO1 MYO1D WNT2 C21orf91 DCLRE1A COLGALT2 MAST3 HSF4 NR2C2 PPP1R12A CD151 UHRF2 ZCCHC24 RFTN1 FGF2 IL4R HIP1 RNF38 NCOR2 TNFAIP3 PRDM6 MLLT6 MFNG TRIL PIAS1 HES6 RBP1 DNAJA4 GDPD2 ZFP92 CNNM3 AFAP1L2 PPFIA4 RMND5B C1QTNF2 ADARB1 PCNX4 HSPA12B XPR1 CD40 APBB2 RALGDS DHX34 WSCD1 MINK1 WTIP ARHGAP24 TNFRSF1B ZFP28 PKNOX2 PDGFC NUP210 ZFTA SPARCL1 FRMD4B PPM1A HPS1 ASAP1 EP400 WIPF1 PTCH1 MAFB DORIP1 PAM DAB2 LRCH1 S1PR4 PTGER2 GIMAP8 ADO KCNF1 AMDHD1 ZSCAN20 RASL11A BICD1 RFX7 CTTNBP2 UBE2L6 PAQR7 USP19 ALKAL2 PGM5 CYBC1 CMPK2 SPIRE1 ZBTB7C PYGL LUZP1 PGAP4 LRCH3 HLX HLCS CREB1 ASAP2 CYB5R3 FLRT2 PDXK MSI1 TUBGCP6 PPP2R5B SURF6 IRF5 GNA12 ABLIM3 SEMA3F SPOCK2 ARHGEF7 NOD2 TRIM59 CLIP3 FOXN2 SAV1 FZR1 ANKRD29 FGFR1 TXNIP DUSP7 OPHN1 GFRA2 ZNF331 RGS14 JADE2 ZRANB1 TRIB1 GARRE1 ADAM19 SNN PLXNA1 ENDOD1 SLC12A6 ZNF71 PRDM1 VLDLR GRB10 TRAF1 PPP1R12C SOS1 DGKE SYP SEC14L5 MAPK3 DPYSL3 SLC27A2 CLDND1 AHR CCDC82 STARD9 NUMA1 MCL1 ADAM33 LY96 NMRAL1 EML6 MEF2C RGMA ITIH5 AKT2 ANXA1 PSD ELMO1 CNNM2 TBC1D12 ARHGEF2 NKD1 TMEM266 PLXND1 VIM NEURL1 MAFA OTULINL PARP8 CABP7 CNTLN DISC1 POFUT4 CRYBG3 PSIP1 RNF144A COTL1 FRMPD3 NOTCH4 PDE1B EVA1B SIPA1 BMP5 MEGF8
Column: Table_5.XLS-H3K4me3_increased_Region-Unnamed_5
Caption: them (2,486, 93.5%) had neither the H3K4me3- nor H3K27ac- decreased region (Figure 6 and **Supplementary Table 5**)  Click here for additional data file

Genes (7): P2RY12 LPIN1 MXRA5 TCF4 ADM SLC60A1 LDLRAD4
Column: Table_5.XLS-H3K27ac_increased_Region-Unnamed_5
Caption: them (2,486, 93.5%) had neither the H3K4me3- nor H3K27ac- decreased region (Figure 6 and **Supplementary Table 5**)  Click here for additional data file

Paper: PMC6449610
